Paper: PMC4304179
Gene lists read by software from the paper's tables and supplementary files (Rummagene). Names were converted to human gene symbols, whatever the organism studied; row order is not kept.

Column: 1471-2164-15-S11-S3.nxml--mRNA_coding_Genes
Caption: mRNA. By using three highly confident and commonly used miRNA target prediction computation programs [**3**]  Genes regulated by EGCG potentially mediated through miRNAGene NameAACSACSL1AMMECR1ANKRD34BART3Ccdc22Ccne2Cd19CENPFcnr1DCNEFNA5elmod1GAS1ELOVL6IGFBP5LASP1NRN1PER2per3pfn2rbm24RBPMS2SYNPO2ZCCHC2ZFHX4
Genes (18): ELOVL6, EFNA5, DCN, LASP1, ZCCHC2, GAS1, ART3, SYNPO2, RBPMS2, CENPF, PER2, ZFHX4, IGFBP5, AMMECR1, AACS, ACSL1, ANKRD34B, NRN1
